Gene lists read by software from the paper's tables and supplementary files (Rummagene). Names were converted to human gene symbols, whatever the organism studied; row order is not kept.

Genes (362): RB1, NSDHL, GSK3A, ACER3, ELOVL3, PRKAB1, EHHADH, FAR1, LMF1, LEPR, TFCP2L1, DHRS9, CDC42, HHATL, CREB1, ST7, ACAT1, IP6K2, FBXW7, NR3C1, ACOT2, CEPT1, PCTP, TNFRSF21, AKR1C3, GDPD1, AGPAT5, PTK2, LPIN3, ACSL5, FDX1, NFKB1, GC, BMP2, LONP2, PAFAH1B1, ARL6, PIP4K2C, BBS4, PLIN2, SMPDL3A, SGMS1, PLPP3, TECRL, ST8SIA4, FAS, PLAAT1, ADORA3, PTGR1, WNT16, PLCB3, CRYL1, PTGES3, PIGP, PRKAG3, DDHD1, ELOVL7, ACBD3, PLCB2, STARD5, PLA2G12A, PTGS1, MSR1, FABP5, MLXIPL, TGS1, NR5A2, GOT2, VAPA, LAMTOR1, CAV1, GLA, CAT, AOPEP, PIGN, ABCD1, CYP7A1, PLA2G4F, PI4K2A, PIGK, UCP2, DLD, NCF1, LPCAT4, PIK3CB, BCO1, PLCB4, NCOA1, CNEP1R1, AOAH, SLC10A1, SLCO2A1, HACL1, SNAI2, MBTPS1, SPTSSA, SLC27A4, CPTP, SFTPB, CBY1, ATP8B1, TNFSF11, ADCY6, LDLR, ST8SIA1, STUB1, PIP4K2A, MSMO1, HACD3, ST8SIA2, NKX2-3, TRIB2, SLC27A6, PCSK1, ACSL3, SNX17, ADORA2B, EIF2AK3, HAO2, PCYT1B, RFC4, UGT8, CYP19A1, ATF2, AGPAT1, HADHA, GPAM, PLCXD3, GNE, VLDLR, SLC25A17, MOGAT2, NPAS2, ST3GAL6, RDH10, CYP24A1, ACVR1C, ADM, OXSM, NANS, APOH, ACADM, PLA2G4D, PCYT1A, PIP5K1A, MTMR2, RLBP1, WDTC1, HACD4, HSD17B1, GDE1, ORMDL1, OSBP, P2RX1, AFP, RGL1, INPP1, PEX2, RETSAT, GM2A, PLEK, FGF10, IMPA1, P2RX4, B3GNT5, PLA2G4A, GGPS1, PIK3R1, ARL4A, HSD17B3, PHYH, AGPAT4, FDPS, LCAT, LIAS, INS, CYP2E1, ZP3, CDS2, FZD4, ASAH1, PDGFA, PROCA1, PRKCE, PPARA, TYRO3, TIPARP, ADAP2, PTDSS1, PLA2G3, PPM1L, DHCR24, RFT1, LYPLA1, HSD17B6, GPLD1, BCO2, THEM4, CWH43, HTR2B, FGF1, PGAP1, PIK3CD, GOT1, LTC4S, PLCD1, ACADL, NAPEPLD, CPS1, DGKE, MEST, SPTLC1, PEX13, ALDH2, ACAD11, GPAT4, ACSL6, STAT5A, ACSM1, STRADB, PNPLA1, PLA2G5, CERS3, PI4KB, AGMO, ATP1A1, CYP17A1, APOA2, LIPF, MGST2, SDR16C5, CREM, APOA1, CBR4, PLAA, WWOX, TRAM1, CD81, ALOX5, PIP4K2B, SERAC1, ADH4, PIGF, MAPKAP1, WNT5A, PTK2B, FAM3C, PEX5, BBS9, PPARG, PRDX6, CALB1, HEXA, CRLS1, BBS7, TRIM32, CSF1R, FRZB, PIGS, PCCB, CYP4V2, PLCL2, PIK3CG, PIK3R3, HADHB, TGFB2, ACOT4, LPGAT1, ENTPD5, LIPA, PIK3CA, PPARGC1A, ITGB8, ANKRD26, CMAS, LIPC, NAGA, CTBP2, KDSR, IMPA2, NEU1, OSBPL9, CYP11A1, CHUK, MSX2, ELOVL4, LPL, SULT2A1, GAL3ST1, LTA4H, DRD3, ACOT7, SOD2, SCO1, PIGW, INHBB, MBTPS2, RIT1, PTGER2, BBS2, MOGAT1, APOLD1, GBA3, ALG1, FECH, SERINC1, INHBA, NR1I2, USF1, HPGD, TTPA, LIPE, PLEKHA8, SH3GLB1, MED1, PRKAA1, ITGA6, PTGDS, MDM2, REST, AGTR1, ACADVL, USF2, ABCA7, TEX2, SGPL1, NR2F2, PLD2, ACADSB, RBL1, PNLIPRP2, ATP8A1, KIT, MGLL, PPP1CB, ERBB3, MTM1, ALDH8A1, MAP7, SLCO1B3, CYP46A1, NR2F1, STAT5B, OSBPL3, ACOT12, LYN, TXNRD1, CASP9, ACOT8, PRKAA2, NR1H4, IQCJ-SCHIP1, PDGFRB, APOA4, MBOAT1, NR4A1, TFAP2B, HTR2A, ABCA4, PLBD1, PTCH1, JAG1
Column: pone.0102142.s012.xls-A-Unnamed_1
Caption: Then, 370 AF-specific (**Table S12A**)  Description of the tissue-specific target genes.(XLS)  Click here for additional data file

Genes (58): ADORA1, CAMK2D, OXT, DYRK1B, ADM, SCN3B, CHRNB1, MET, HES1, CAPN3, STAT1, PTK2, DES, ATP1A1, CACNB2, SF1, NUP155, CSRP3, NPY2R, TMOD1, CDC42, EZH2, POP1, ELN, NAMPT, ADRB2, ERBB3, TBXT, HRC, FGF6, MYEF2, P2RX4, ATG5, PIAS1, RAC1, PTBP1, GLMN, MEOX2, PDGFRB, DTNA, TAGLN, SMARCA2, CTNNA1, FOXP1, METTL8, TCF23, DICER1, LAMB2, EDNRA, FKBP1B, RARA, GLRX3, GJA1, SLC8A1, XIRP1, FLT1, MED1, NR2F2
Column: pone.0102142.s012.xls-B-Unnamed_1
Caption: Then, 370 AF-specific (**Table S12A**)  Description of the tissue-specific target genes.(XLS)  Click here for additional data file

Paper: PMC4090223
